Paper: PMC10592990
Gene lists read by software from the paper's tables and supplementary files (Rummagene). Names were converted to human gene symbols, whatever the organism studied; row order is not kept.

Column: media-1.xlsx-Table_7-Unnamed_1
Caption: exposure metrics, omics assay methods, participant demographics, statistical methods, and results (Table 1 and **Supplementary S2 Tables 1**)
Genes (65): MAG, PER2, GNAS, MAP4K3, MKNK2, PDGFB, DOCK1, IFNG, FGF2, IL6, CD40LG, CACNA2D1, NDUFA13, CRY1, CX3CL1, SKP2, TGFB1, CD14, GNG2, CXCL10, RARA, ARHGEF7, NAE1, IL10, NOS2, MAP3K7, ACTN3, SERPINE1, GFER, SHC1, GNAI3, PPP2R2C, ACE, EDN1, F3, LIME1, MAP3K11, EDNRB, CSF2, PREX1, CCL3, LMNA, TLR2, MAP3K6, RPS6KB2, TNF, ICAM1, ARG2, SELP, APC, PER3, IRS2, RPS6KA3, PSMB9, TENM3, TNFRSF13C, CLOCK, CCL2, F2R, LTA, F2, TLR4, MAP3K2, OCSTAMP, TPM1

Column: media-1.xlsx-Table_8-Proteins_Short-term
Caption: exposure metrics, omics assay methods, participant demographics, statistical methods, and results (Table 1 and **Supplementary S2 Tables 1**)
Genes (175): APOB, KRT16, S100A16, EDN1, TIMP2, CCL3, IFNA2, IL17A, ADH7, SPINT1, PPID, COPG1, CD40LG, F3, LACRT, IL36B, PRR4, CSF2, VCAM1, MUC16, IL16, CXCL11, PDGFA, DSG1, CCL4, CCL26, MMP9, ACE, IL3, APRT, FGG, ZG16B, TLR2, ALDH3A1, FGF2, TFF3, CXCL2, LTA, MVP, SPTAN1, CCL23, MMP1, GALNT5, SSB, C6orf58, C4A, ENG, IGFBP2, CCL7, TUBB, AGER, FMNL1, TNFRSF8, KRT6A, NTRK1, IL12A, FTL, TGFA, FLT3, PLAT, PPP2R1A, CCL2, IGFBP1, LTBR, CXCL5, ADIPOQ, IL4, FGA, IL1B, TNF, FCGBP, MUC4, CXCL3, STAT3, TCP1, CCT2, SCGB3A1, VEGFA, H4C1, CD93, SELP, UBE2I, EGF, PLA2G7, IL18R1, FGB, SELE, PPBP, CST2, DYNC1H1, PSMB4, C4B, MMP2, NPEPPS, IL15, SCGB1A1, TCN1, MMP3, NUCB2, MUC5AC, KRT19, IL6, PTPN6, THBS1, NRP2, CSF2RA, MPO, CCL17, GBE1, CKB, GNPDA1, PA2G4, LYN, HNRNPU, SERPINE1, PDGFB, IL2, MMP8, CX3CL1, RAB5C, CXCL8, DARS1, APOA1, TNFRSF11B, SFTPD, IL7, ALOX15, APOM, IL12B, SERPINA5, C1QA, MAPK1, LCN1, IL5, KRT14, CCL20, AP2B1, PLIN3, CD2AP, POTEE, IL10, MMP7, CRP, CSF3, IL18, POSTN, DSP, H1-4, VWF, PRDX6, INSR, IL1A, CES1, TF, BCHE, IFNG, NUDT5, F7, CCL22, IL9, SFN, PDGFD, CXCL10, OSCAR, CLIC6, CHMP4B, CST1, IL13, TUBB4B, TIMP1, IGFBP3, IL23A, CDC42, CCL11, ABHD14B

Column: media-1.xlsx-Table_8-Proteins_Long-term
Caption: exposure metrics, omics assay methods, participant demographics, statistical methods, and results (Table 1 and **Supplementary S2 Tables 1**)
Genes (25): IL6, C3, CSF3, IL1RN, FGB, ORM1, PLAT, CRP, SERPINE1, FGA, CP, PLAU, PON1, TNF, SERPINA1, CCL3, CCL2, IL10, IL17A, CCL11, FGG, CXCL8, TNFRSF1B, PLA2G7, HP

Column: media-3.xlsx-Sheet1-Unnamed_1
Genes (53): TNFRSF13C, MAG, MAP3K7, TGFB1, MAP4K3, GNG2, GFER, SELP, RPS6KB2, IFNG, SHC1, RARA, CCL2, F2R, TPM1, PREX1, APC, CD40LG, TNF, F2, GNAI3, MAP3K6, ICAM1, ACE, TENM3, SKP2, SERPINE1, ARG2, CACNA2D1, GNAS, LMNA, TLR4, CX3CL1, F3, CCL3, TLR2, RPS6KA3, LTA, CD14, CXCL10, IRS2, FGF2, PDGFB, MAP3K11, CSF2, MKNK2, NOS2, LIME1, ACTN3, IL10, IL6, MAP3K2, PSMB9
